Gene lists read by software from the paper's tables and supplementary files (Rummagene). Names were converted to human gene symbols, whatever the organism studied; row order is not kept.

Genes (11): C5AR1, CXCL11, RNASE2, FGF17, CCL13, FPR1, CXCL9, PI3, GBP2, MSR1, CXCL14
Column: Table_3.XLSX-Sheet1-Unnamed_0
Caption: and assessed, and significant differences in OS were observed (Figures 4D,E; Supplementary Figure 3B; **Supplementary Table 3**)  Click here for additional data file

Genes (23): CEBPB, ERG, TAF1, BATF, JUN, RAD21, IRF4, REST, EBF1, STAT2, BCL3, NR3C2, CEBPA, POU2F2, CTCF, JUND, TFAP2C, STAT1, ETS2, SPI1, FOSL2, NFKB1, TF
Column: Table_4.XLS-sig_gene_TF_pairs-Unnamed_0
Caption: of 29 TF–gene pairs targeting 6 immune genes significantly were extracted from 63 pairs (**Supplementary Table 4**)  Click here for additional data file

Genes (6): RNASE2, CXCL9, C5AR1, CCL13, CXCL11, MSR1
Column: Table_4.XLS-sig_gene_TF_pairs-Unnamed_1
Caption: of 29 TF–gene pairs targeting 6 immune genes significantly were extracted from 63 pairs (**Supplementary Table 4**)  Click here for additional data file

Paper: PMC8102990
